Paper: PMC7232680
Gene lists read by software from the paper's tables and supplementary files (Rummagene). Names were converted to human gene symbols, whatever the organism studied; row order is not kept.

Column: 8082697.f1.xlsx-Sheet1-Species
Caption: Table S1: detailed information regarding qRT-PCR primer of 10 core genes  Click here for additional data file
Genes (11): CXCL8, PYY, ZG16, MS4A12, CXCL3, GUCA2A, AQP8, CLCA4, SST, GAPDH, CXCL1
